Paper: PMC5349666
Source: Rummagene, which extracts columns of genes from supplementary tables. Genes are given as human symbols even where the study used another organism, and not in the table's order.

Column: pone.0173341.s004.docx-0-Anticodon
Caption: coding DNA sequences and 30 tRNAs of 14 different specificities (Fig 2, S2 and **S3**)  DLP6 tRNA annotations.(DOCX)  Click here for additional data file
Genes (14): TGM2, TAT, GUCY2C, GLYAT, TSHZ1, GCA, GLS, FBN2, GAA, DOCK11, FLVCR2, UGT8, GGT1, PCYT1A
